Paper: PMC9822106 (part 166 of 178)
Source: Rummagene, which extracts columns of genes from supplementary tables. Genes are given as human symbols even where the study used another organism, and not in the table's order.

Column: pcbi.1010761.s009.xlsx-Fib_GEMs-V4323
Genes (19): NPIPB15, CMTR1, MRPL10, BAZ2B, PMP22, C1QTNF3, STXBP4, RCAN1, DCTN4, MAML2, ATG14, PIK3CA, IQCB1, ZNF740, GARRE1, TBC1D19, LATS1, FAM167B, IVL

Column: pcbi.1010761.s009.xlsx-Fib_GEMs-V4324
Genes (16): PLEKHG2, POU5F2, STAU2, TUBGCP5, IL3RA, CDKN1A, MMEL1, TULP4, CNOT9, IGF1, ZNF136, ARHGEF11, ABCA4, SP1, SC5D, HUWE1

Column: pcbi.1010761.s009.xlsx-Fib_GEMs-V4325
Genes (19): ZDHHC1, GALNT7, KDM4B, GFOD1, TTC39B, PABIR2, LIMK1, VCPIP1, AP3S2, MBD5, CSF2RA, ZNF780A, ATP10D, DEFB1, SPATA2L, PLCB1, PIK3C3, MED1, PPM1F

Column: pcbi.1010761.s009.xlsx-Fib_GEMs-V4326
Genes (16): PRKAB2, FZD10, RAF1, BRWD3, E2F5, ZNF385A, MAGEH1, INTS4, CUX1, INPP5A, SH2B3, MXI1, ZNF703, ADARB1, FUT4, DHX40

Column: pcbi.1010761.s009.xlsx-Fib_GEMs-V4327
Genes (16): CFAP20, RAD51D, PRSS22, COXFA4L3, ELF3, TRIM39, DAPL1, TTC9, FBLN1, TRAPPC11, ARHGAP29, STXBP5, BACE2, KBTBD3, NUP160, IL11RA

Column: pcbi.1010761.s009.xlsx-Fib_GEMs-V4328
Genes (17): DDX10, IGHMBP2, UBXN2B, NUSAP1, ZC3H7A, AHNAK2, C1S, LCN2, CACNA1A, MRC1, PHC2, PLXNC1, ANKDD1A, TMEM62, FBLN7, MORN3, BACH1

Column: pcbi.1010761.s009.xlsx-Fib_GEMs-V4329
Genes (17): MUCL1, AREG, RASSF2, OSTM1, CGAS, DDHD2, TENT4A, C1orf21, PLCXD1, EBLN2, ARHGAP35, RNF146, FGD3, SLC49A3, ALDH2, YLPM1, SOS1

Column: pcbi.1010761.s009.xlsx-Fib_GEMs-V4330
Genes (16): MAP2K6, ITGA5, BTBD7, RAD17, PDE1B, YTHDF1, PIK3AP1, PLEKHG2, HOOK3, IGFBP6, APOC1, CDYL2, RDH10, MAML1, NACC2, AHI1

Column: pcbi.1010761.s009.xlsx-Fib_GEMs-V4331
Genes (16): FAABTP, MKI67, ZFPM1, TEP1, SATB1, LAMB1, FGL2, ZNF212, KIAA0040, HUS1B, TNXB, CRLF3, SLFN12, TOR1AIP1, KIF22, EPG5

Column: pcbi.1010761.s009.xlsx-Fib_GEMs-V4332
Genes (17): ZNF77, DENND6A, CYTH3, KANK3, ZFP90, C18orf32, PLK1, BEST1, ARL14EP, GNB5, CD247, PYROXD2, IER5, LYZ, OPRL1, PRKCH, GTPBP2

Column: pcbi.1010761.s009.xlsx-Fib_GEMs-V4333
Genes (18): RPA1, SNAPC1, PCNX2, STRADB, ACTR3B, P2RY10, NNT, AKR1B10, FAM199X, UCHL1, TBP, GK5, TRPS1, ARID1B, BORCS6, ANKRD36B, OTUD5, ATP6V0A1

Column: pcbi.1010761.s009.xlsx-Fib_GEMs-V4334
Genes (17): SPON1, GLE1, ANKRD28, MGA, TLNRD1, TBC1D20, FPR2, CLSTN1, TBC1D24, UBE4A, LASP1NB, NF1, UBASH3B, SETBP1, SHISA2, RPS6KA4, RAD51D

Column: pcbi.1010761.s009.xlsx-Fib_GEMs-V4335
Genes (19): ITGAE, NLRX1, MAPK14, TAGAP, ARHGEF11, PCNX2, RNF220, SLPI, TBCD, TAMALIN, FEM1C, PATL1, STX17, ZNF200, CUL4B, PTHLH, MRNIP, ABL2, PLCG2

Column: pcbi.1010761.s009.xlsx-Fib_GEMs-V4336
Genes (17): ZBED4, ZC3H12A, SPARC, TMLHE, TGFB3, DNAJA4, EPS8L1, SLC25A53, GPR162, OTUD5, USP22, PLB1, C2, HK2, CUX1, GABARAP, ARMCX3

Column: pcbi.1010761.s009.xlsx-Fib_GEMs-V4337
Genes (18): INTS8, KLHDC10, SLC2A6, ZNF652, THY1, RFXAP, ANKRD52, TSPAN7, MZF1, EBF1, UVSSA, VPS13B, MTM1, ECM1, AFAP1L2, SNAP47, IGFBP7, PLCG1

Column: pcbi.1010761.s009.xlsx-Fib_GEMs-V4338
Genes (16): AK9, OBI1, ZGLP1, TCEANC, CHN1, INTS15, ALG6, LPL, ECE1, TRAPPC11, CCDC144A, TRABD2A, ACSS1, TMED5, SLC2A1, MARF1

Column: pcbi.1010761.s009.xlsx-Fib_GEMs-V4339
Genes (19): REL, SAT1, ARID3B, VPS26B, GPR65, NSF, LYPD3, MIS18BP1, LRBA, LPCAT1, TMEM41B, GAK, SOX18, SPRR2G, ALDH3B1, SUPT6H, ASS1, LIN7A, ZNF568

Column: pcbi.1010761.s009.xlsx-Fib_GEMs-V4340
Genes (17): TMEM131L, CCDC50, BATF, KDM7A, PRICKLE4, ALS2, KCNE4, CWF19L2, KLRD1, CORO1C, AEBP1, BAMBI, NACA2, ATP11A, SSH1, DNAAF2, CCNY

Column: pcbi.1010761.s009.xlsx-Fib_GEMs-V4341
Genes (15): CASP10, PSAP, ACVRL1, P4HA1, MCTP2, TMEM87B, ATF2, SF3A2, JADE2, PTTG1, MBNL3, STXBP4, ERGIC1, DENND1B, GZMA

Column: pcbi.1010761.s009.xlsx-Fib_GEMs-V4342
Genes (17): EIF5AL1, EPC2, SNCG, TUT7, DISC1, POLRMT, PDP2, THAP12, EXOC1, ABCB7, CYB561D2, CDKN2A, CHD1L, ZNF134, C11orf21, ACOT7, CHRNA1

Column: pcbi.1010761.s009.xlsx-Fib_GEMs-V4343
Genes (16): ZNF605, ABCA4, CHML, HMG20A, PDS5B, DENND1B, ACSF3, IFITM3, CKAP4, SERAC1, MYO5A, TBC1D4, DBT, MTMR12, PPP6R3, NHERF2

Column: pcbi.1010761.s009.xlsx-Fib_GEMs-V4344
Genes (16): ZC3H8, TMCC1, EID2B, KDM1B, NOL4L, ZNF44, RIT1, CTSK, ZNF222, GTPBP10, OGFRL1, LRRC28, BATF3, CCDC18, PROCA1, SLC18B1

Column: pcbi.1010761.s009.xlsx-Fib_GEMs-V4345
Genes (18): INAFM2, HMGCR, CDC42EP3, UBE2C, TNFRSF25, ZNF773, MRPL10, LZTR1, SLC2A11, CENPV, SWT1, LY75, FBXL3, DIO2, TECPR1, GPR137B, MTMR11, LIX1L

Column: pcbi.1010761.s009.xlsx-Fib_GEMs-V4346
Genes (17): KBTBD8, TNNC2, SLC33A1, DCAKD, CIPC, CYGB, SLF1, PLCG1, SETD7, GMEB1, ARAP2, FTH1, ARHGEF3, MEMO1, ENPP5, CKAP4, MROH8

Column: pcbi.1010761.s009.xlsx-Fib_GEMs-V4347
Genes (18): ZFYVE27, MEF2A, LYAR, ELF4, FUOM, ARID1B, CCDC7, NOL4L, STK24, C1QTNF3, COG1, AGPAT3, ZNF844, CXorf38, DIPK2B, BCAS1, CCDC9, NLRP1

Column: pcbi.1010761.s009.xlsx-Fib_GEMs-V4348
Genes (17): FAM25A, FBXO9, SNX18, TMEM200A, TBP, PPIC, LYNX1, MMP1, TENT2, NT5C3A, HSF4, SNCA, CCNYL1, APOBEC3C, TBC1D25, GCLM, SGMS2

Column: pcbi.1010761.s009.xlsx-Fib_GEMs-V4349
Genes (16): USP7, KIAA2013, LHPP, NPIPB5, RELL2, FEZ1, FTH1, DBT, DNHD1, TTLL3, MIEF1, UBOX5, RSAD1, SEMA4A, PSMA6, COG1

Column: pcbi.1010761.s009.xlsx-Fib_GEMs-V4350
Genes (14): CACNA2D4, ZNF362, FAM174B, N4BP2, CARNMT1, SGSM1, DUSP6, SELENOM, FBXO46, EIF5A2, STX1A, QTGAL, MRGPRF, FAM184B

Column: pcbi.1010761.s009.xlsx-Fib_GEMs-V4351
Genes (16): BCL2, FBLN7, PID1, ZNF678, ZNF155, MCM3, TANGO6, KANSL3, TRIM25, PKIG, IGFBP2, DUSP14, ASXL2, GRAMD1B, IL6ST, EML3

Column: pcbi.1010761.s009.xlsx-Fib_GEMs-V4352
Genes (17): SGK1, TYW5, RBM12B, AP5M1, LDB2, WDFY3, ZMAT3, ALG12, KANSL1L, MXRA8, SORT1, PGBD2, BCLAF3, CYTL1, RPS6KC1, CYB561D1, HK2

Column: pcbi.1010761.s009.xlsx-Fib_GEMs-V4353
Genes (16): ABCC10, NT5C3A, ZNF14, NAIP, COL6A1, MMP11, TOGARAM1, NT5C2, SH3BGRL2, SYNJ2BP, C1orf174, CREBBP, ABHD14A, HNMT, CABLES2, PWWP2A

Column: pcbi.1010761.s009.xlsx-Fib_GEMs-V4354
Genes (18): WDR48, CHRNB1, ZCCHC2, RCOR3, MMP14, SLC16A3, NPL, FGR, APOM, SAMD9L, ATXN3, MLLT3, ATP1B1, VCL, DDHD2, DHX38, POGLUT1, ETV1

Column: pcbi.1010761.s009.xlsx-Fib_GEMs-V4355
Genes (16): PLA2G6, KLHDC4, OCEL1, CCN2, SUPT3H, ZNF841, PRKACB, NGDN, ADAM19, RIPOR2, PARP12, ZNF551, FMNL3, SP1, GXYLT1, LGALS8

Column: pcbi.1010761.s009.xlsx-Fib_GEMs-V4356
Genes (15): ASAH1, TXNRD1, INPP5K, ZDHHC1, ABCB7, ZSCAN5A, ATF3, ATG2B, MAP3K7CL, IL12RB1, CTSL, DKK3, TRIM21, SCAMP4, PDLIM1

Column: pcbi.1010761.s009.xlsx-Fib_GEMs-V4357
Genes (16): SS18L1, HAL, SESTD1, MTHFSD, RBM47, SPARCL1, NECAP1, EXOSC6, SSBP3, SLC40A1, FPR1, TRPM7, ADAT1, PHKB, SCAMP1, MORN3

Column: pcbi.1010761.s009.xlsx-Fib_GEMs-V4358
Genes (19): MRPL1, FOXJ2, ZFAND4, XYLT2, RNF157, ATP1B3, HINFP, ARMCX5, SPRR1B, ECE1, DNAJC16, MARF1, PIEZO1, IGF2R, SOCS5, ZNF551, RARRES1, ADAT2, SOWAHD

Column: pcbi.1010761.s009.xlsx-Fib_GEMs-V4359
Genes (16): BNIP3, FHIP2B, EPCAM, JAM2, SLCO2B1, ARHGAP1, GCNT4, DBF4, ARSD, GAS7, AP1M1, KLHL18, C3AR1, IFIT2, L3MBTL3, CCNB1

Column: pcbi.1010761.s009.xlsx-Fib_GEMs-V4360
Genes (14): HACE1, DPP4, DDHD1, NISCH, BEX2, IFITM3, TRMO, CMC1, IDO1, CCDC71L, MATN2, ZNF684, TSPAN2, LYPLAL1

Column: pcbi.1010761.s009.xlsx-Fib_GEMs-V4361
Genes (16): GBP3, EBF1, CREB5, MTREX, TMEM80, COL3A1, GDPD5, ABCA2, CA2, ST3GAL5, CACNB1, MEPCE, GON4L, SCRN2, OSBPL10, SHLD2

Column: pcbi.1010761.s009.xlsx-Fib_GEMs-V4362
Genes (17): YTHDC2, SNN, NID1, CD302, MYL9, MTERF2, LATS1, MADD, METTL17, S1PR1, MCTP2, DNAJC13, PSPC1, MTG1, PGM2L1, NOL9, SMG5

Column: pcbi.1010761.s009.xlsx-Fib_GEMs-V4363
Genes (17): RNFT1, RAB21, ASNS, TSHZ1, NHERF2, SGSH, SSH1, ZNF7, MTA2, EDNRB, MT1G, TRIM5, NR2F1, SLITRK4, PTP4A3, BMPR2, CTBS

Column: pcbi.1010761.s009.xlsx-Fib_GEMs-V4364
Genes (16): AKAP7, BST1, CACNA2D4, ACSL1, TAOK2, RENBP, TNFSF4, AZI2, MEMO1, TXNRD1, EPHB6, ITGB8, MED1, PHLPP2, PREPL, BTK

Column: pcbi.1010761.s009.xlsx-Fib_GEMs-V4365
Genes (19): GCNT4, CTSO, CMTR1, DUSP2, SPNS2, FOXJ2, NRF1, PGAP6, TTLL3, HTRA3, LAMB3, AP4B1, THRA, MCM3AP, RBP1, CLDN15, NRP1, ZNF410, LHFPL6

Column: pcbi.1010761.s009.xlsx-Fib_GEMs-V4366
Genes (17): TPP2, CXCL17, BAHD1, FAM167B, SRGAP3, NOTCH4, SEMA3C, FBXW8, ZNF16, S100A6, IL32, USP10, APMAP, TWIST2, F8, MAP3K14, TFE3

Column: pcbi.1010761.s009.xlsx-Fib_GEMs-V4367
Genes (19): RAPGEF1, ZBTB37, RPUSD2, PLEKHM1, MAVS, LTA4H, MMP19, COLEC12, YY2, CPEB2, HMGCS1, ITGB4, PCGF3, LSM14B, RPL23A, ACOX1, IL17RA, HHAT, SPTLC2

Column: pcbi.1010761.s009.xlsx-Fib_GEMs-V4368
Genes (14): NF1, ZBTB41, GLIPR2, VEGFA, CTSS, HCAR2, MARF1, HMOX1, ACP5, VPS50, PPM1K, SPTLC2, STRN3, FCHSD1

Column: pcbi.1010761.s009.xlsx-Fib_GEMs-V4369
Genes (18): RPS6KA3, JAG2, GMEB1, RP9, MON1B, FRMD8, FOXK1, GPR68, TPCN1, UBLCP1, GRAMD4, TTC13, PPP1R3D, DNAJC16, FAM91A1, ZNF335, CEMIP2, PPM1N

Column: pcbi.1010761.s009.xlsx-Fib_GEMs-V4370
Genes (18): SNN, SETX, ADAM15, SBF1, DCAF1, ZNF101, AKAP7, MRPL10, GBP3, TTBK2, ARL8A, LMBR1L, VILL, CNN3, PRKCA, NBAS, GRK5, TMEM127

Column: pcbi.1010761.s009.xlsx-Fib_GEMs-V4371
Genes (17): SEPSECS, RADX, NR4A2, SSBP3, UBE2G2, PUS7L, L3MBTL4, ITGA1, PLEKHM1, GK, PIAS2, DAAM1, FXYD6, CHD1L, ZNF566, PHC3, MTHFSD

Column: pcbi.1010761.s009.xlsx-Fib_GEMs-V4372
Genes (19): KBTBD11, TSPAN32, RNASE6, SPRY1, HOXB4, AKR1C1, RLN2, COL6A2, FOXJ2, HYPK, ATM, PALMD, MTERF1, MALL, RPS3A, ANKDD1A, NKAPD1, UNKL, CDH11

Column: pcbi.1010761.s009.xlsx-Fib_GEMs-V4373
Genes (17): NPAT, AKAP17A, ZNF451, SRBD1, SAA2, FYCO1, ZNF512, ASXL2, BCL2, TAF4, TRIB1, DGCR2, KYNU, BST1, RNF44, LYRM9, TNFRSF12A

Column: pcbi.1010761.s009.xlsx-Fib_GEMs-V4374
Genes (17): ACTR3B, SLC16A11, ACP6, TLR2, GALNT1, ACAA2, IL11RA, ETV2, ZDHHC18, DNAJB1, ZNF37A, SLC25A40, F8A1, E2F3, NFYA, ODAD3, PDGFRA

Column: pcbi.1010761.s009.xlsx-Fib_GEMs-V4375
Genes (15): PSTPIP2, MMEL1, TRAPPC2, CEACAM1, SSBP3, NR1D2, DZIP3, KRABD2, RNF144B, CLSTN1, INAFM1, PRKCE, S100A12, TSC22D2, RABL2B

Column: pcbi.1010761.s009.xlsx-Fib_GEMs-V4376
Genes (18): SLC46A3, SWSAP1, NICN1, ETV7, DBF4, PLEKHM1, TXNDC11, STAU2, BMF, ZNF420, ATAD2, CCDC80, LRRC37A2, TCF7, ZMYM6, INHBA, SCAMP1, DTX3

Column: pcbi.1010761.s009.xlsx-Fib_GEMs-V4377
Genes (17): MSI2, SERPINH1, SERPINB8, NCALD, TMTC2, SMIM1, TTC31, DIP2B, RGP1, IKZF3, SPINT2, RSKR, RAB33A, TSC22D1, HHAT, LPIN2, PPP1R21

Column: pcbi.1010761.s009.xlsx-Fib_GEMs-V4378
Genes (18): SLC38A10, USP28, CD3G, B3GNT5, VWA5A, IFIT3, TRAPPC9, AP3M1, NOMO3, SAMD9L, C1orf56, MAST4, ELAPOR1, TMCC1, MCRIP2, ACER3, NFKBID, ALS2

Column: pcbi.1010761.s009.xlsx-Fib_GEMs-V4379
Genes (15): SLC8A1, ZNF101, S100A11, MEX3C, YLPM1, SLC9A9, RAB4B, YY1AP1, ZMYM5, ZNF439, ZNF891, IL36RN, NAA16, MRTFB, KCNE3

Column: pcbi.1010761.s009.xlsx-Fib_GEMs-V4380
Genes (17): TUBB, STAT6, TRAPPC11, CCDC144A, RAMP3, TNFAIP6, SLFN12, BACH1, FOSB, PPP1R14B, STAT5A, ARID2, MRPL53, CEACAM4, MAFF, ICA1L, RETREG1

Column: pcbi.1010761.s009.xlsx-Fib_GEMs-V4381
Genes (18): DDX60, MAP3K11, FHIP2B, ZNF862, R3HDM2, ETV3, FAM78A, RAP1GAP2, LMOD3, GNG8, NCOA7, CERT1, MAP2K6, G0S2, CXCL14, RNF4, RIPOR2, PNP

Column: pcbi.1010761.s009.xlsx-Fib_GEMs-V4382
Genes (19): GOLGA8B, ATP13A2, IL1B, DDHD1, ZNF16, USP7, DOK3, USP51, DUOX2, HERC6, ADGRL2, GATD3, SYS1, FAM43A, ERN1, NFIL3, ZNF563, RNF170, CD70

Column: pcbi.1010761.s009.xlsx-Fib_GEMs-V4383
Genes (16): GALNT11, ACER3, PPP1R3F, SLC39A8, L1TD1, PDE1B, ANKRD13A, KIAA0513, RPUSD2, RINL, ZNF654, TMT1A, FANCB, NFYA, ACRBP, TSC22D1

Column: pcbi.1010761.s009.xlsx-Fib_GEMs-V4384
Genes (14): FCMR, SLC38A10, BOLA2B, FSTL1, ITPR2, LIMK1, ZNF586, CD86, TBXAS1, SLC36A4, CCDC180, USP32, SLC8A1, RAB8B

Column: pcbi.1010761.s009.xlsx-Fib_GEMs-V4385
Genes (17): S100A4, SLC36A1, BCL2, RHOBTB3, CXXC5, NRG1, LGALS1, TPM1, ZBTB20, RECQL, ARRDC2, ZDHHC2, HINFP, APOBEC3G, ZNF692, NEDD9, NHSL2

Column: pcbi.1010761.s009.xlsx-Fib_GEMs-V4386
Genes (18): NINJ2, SEMA4A, ZFYVE27, PTCH2, BOD1L1, KDM3B, AP1AR, ECHDC2, NFYA, ZNF77, CD24, CHN1, MTSS1, MYLIP, RPRD2, RARRES1, FBXO28, PHAF1

Column: pcbi.1010761.s009.xlsx-Fib_GEMs-V4387
Genes (18): MAN2C1, HAGHL, PDPK1, RERE, APOBEC3C, LCAT, CCDC82, NAA40, ZNF212, WWTR1, RBM45, TMEM106B, PECR, ZNF467, ZDHHC2, S100A4, GLIPR2, CAMKK2

Column: pcbi.1010761.s009.xlsx-Fib_GEMs-V4388
Genes (17): CYTH3, VWA5A, SLC39A9, LDLRAD4, RPTOR, MIDEAS, KRT7, NBR1, BEX2, PREPL, PLEKHG2, ZKSCAN2, ALS2, HAUS2, SNX13, ANO9, DENND1A

Column: pcbi.1010761.s009.xlsx-Fib_GEMs-V4389
Genes (18): MORC3, PGAP6, AMIGO2, FBXW4, GHRL, MGST1, HOXB4, ATP6V1A, PBXIP1, GADD45A, PLIN2, NFAT5, CALHM2, PIK3R1, WASHC2C, IGHMBP2, ZNF180, RAB29

Column: pcbi.1010761.s009.xlsx-Fib_GEMs-V4390
Genes (19): FBLN1, ZNF253, LYPD3, ZNF28, ITGB2, NOP9, ADAT1, VRK3, RAPGEF3, MARF1, NUSAP1, CD27, H3-5, MLYCD, CHSY1, ERAP1, ARMC5, AGAP4, MIDEAS

Column: pcbi.1010761.s009.xlsx-Fib_GEMs-V4391
Genes (16): LPCAT2, LAMB2, ZNF385A, RHBDF2, AGTPBP1, NCOA6, TXNRD1, RAB29, COA6, ICA1, CLASP2, KCTD18, SMAGP, MTMR1, FKBP11, CLEC11A

Column: pcbi.1010761.s009.xlsx-Fib_GEMs-V4392
Genes (16): PCNX2, ATP10D, LASP1NB, MAN2B2, MDC1, DIDO1, ARHGEF2, LRRC7, SERPINI1, TMEM62, CTSO, CDADC1, WDR27, FBXO46, TRANK1, ADGRF5

Column: pcbi.1010761.s009.xlsx-Fib_GEMs-V4393
Genes (17): PID1, F2RL3, NINL, YY1AP1, ZFYVE26, IL7R, TMEM143, RCN3, ZGLP1, HEATR1, XRRA1, ZNF559, ZFP82, CEP295, MTREX, OTULINL, CBR4

Column: pcbi.1010761.s009.xlsx-Fib_GEMs-V4394
Genes (18): NBPF20, SNX14, GTF2B, RHBDD1, IFI27, ARPIN, ERMAP, TMEM229B, BCDIN3D, MCM7, KDM3A, BDKRB2, HDAC9, CPQ, RUNX2, CD68, TMEM204, PHF8

Column: pcbi.1010761.s009.xlsx-Fib_GEMs-V4395
Genes (16): AP3M2, MIA2, KLHDC10, TTLL4, SUPV3L1, RNF135, RECQL, PROB1, E2F5, TNFRSF21, METTL4, DCAF16, SNAPC4, MCM5, SLC43A1, ZCCHC2

Column: pcbi.1010761.s009.xlsx-Fib_GEMs-V4396
Genes (16): ZNF518B, PIGG, HSD17B7, CCDC14, DOT1L, PDE6B, SNX27, TNS2, TGFBI, PM20D2, C2, ACER3, PPWD1, CRACR2A, OLFML2B, GPR15LG

Column: pcbi.1010761.s009.xlsx-Fib_GEMs-V4397
Genes (16): PRR14, JUP, NPL, CSF2, SERPINB9, C19orf38, ADGRG3, SERPING1, LAMA4, ADAM12, TSPYL2, ZNF414, ZNF761, AP3M1, GALC, RHOBTB3

Column: pcbi.1010761.s009.xlsx-Fib_GEMs-V4398
Genes (16): NLRP1, RPS6KA5, SUPT20H, RASGRP3, DERL3, CYB561D2, BEX4, ZNF317, ADAT1, CCDC141, KLRG1, MPV17L, ZNF583, CAPN15, MEGF9, NRP2

Column: pcbi.1010761.s009.xlsx-Fib_GEMs-V4399
Genes (16): FLOT2, TMEM107, ACTG2, ELL2, ZNF414, PRKCE, BTN3A3, BMP2K, NLRX1, FBLN5, FAM78A, THRA, EPG5, FAR1, FIG4, BCAM

Column: pcbi.1010761.s009.xlsx-Fib_GEMs-V4400
Genes (17): SLC2A14, JADE1, KCTD13, DHFR2, DHX58, ACAP3, TRIM66, SETD4, DES, GSTM3, WAPL, F2R, TMEM273, BDKRB2, NAPB, SPIN4, ZNF692

Column: pcbi.1010761.s009.xlsx-Fib_GEMs-V4401
Genes (19): NFATC2IP, ZNF100, ARSG, ZNF773, SEC23IP, CENATAC, MMS22L, NREP, MIEF1, HACE1, ARSD, STAU2, PPP1R12B, GAN, EXOC4, BEX5, LUM, LIG4, PERP

Column: pcbi.1010761.s009.xlsx-Fib_GEMs-V4402
Genes (18): FCMR, PABPC1L, CCL28, DOCK11, KLF11, RABGEF1, MZF1, IKZF2, ARFGEF1, FEZ1, ARHGEF11, RAP2C, ZNF875, HBEGF, ACLY, MAP1B, ZNF624, RNF130

Column: pcbi.1010761.s009.xlsx-Fib_GEMs-V4403
Genes (16): KCTD12, NUDT7, PRKCA, ZNF414, GON4L, MGST2, RAB2B, PDGFRL, DOCK9, NBAS, PRR7, RHOU, PXN, SPATA20, RNF169, TUBGCP5

Column: pcbi.1010761.s009.xlsx-Fib_GEMs-V4404
Genes (15): SLC9A8, PPP1R10, ETFBKMT, CGRRF1, SP1, SAMD10, STIM1, ZNF577, HERC2, BAZ2B, MALL, RCBTB1, KRT18, ANKZF1, RALGAPA1

Column: pcbi.1010761.s009.xlsx-Fib_GEMs-V4405
Genes (17): GJA1, KIAA0319L, SCAF4, FRMD4B, TBCD, CSGALNACT1, LACTB, ZNF678, MPZL3, EPCAM, TOGARAM1, IDNK, MMD, LAMB3, C1orf56, ZNF526, RGPD5

Column: pcbi.1010761.s009.xlsx-Fib_GEMs-V4406
Genes (17): F8A1, ZNF721, ADNP, DAPK1, SPATA6, BASP1, CLASP2, CMTM4, ANKMY1, PPP2R5A, PRRT2, RAB12, RNF24, SEC16A, IGIP, S100A2, MYO6

Column: pcbi.1010761.s009.xlsx-Fib_GEMs-V4407
Genes (16): SPON1, ABI3BP, ASB7, UBE2V1, GATD3, KDM2B, TRAF6, STIM1, RUNX1, DUSP16, RABEP2, PLPP3, SECTM1, AMFR, MYD88, UGCG

Column: pcbi.1010761.s009.xlsx-Fib_GEMs-V4408
Genes (15): BASP1, KCTD2, PTGER2, RGS4, NCOR2, ME2, CCR1, GABBR1, FAM8A1, CARMIL2, VNN2, ZNF254, ITCH, TMEM156, SHTN1

Column: pcbi.1010761.s009.xlsx-Fib_GEMs-V4409
Genes (17): NPPC, BLTP1, RAB3GAP2, FIG4, AXIN1, TCF4, CABIN1, FBLN2, PRKAB2, ZFC3H1, XPO1, LINS1, ATP8B2, RUNX1T1, DDHD2, CCNYL1, ZNF431

Column: pcbi.1010761.s009.xlsx-Fib_GEMs-V4410
Genes (19): DRAM1, ZNF808, NCOA1, CA5B, SLC25A42, SLC2A6, XPNPEP3, RAD17, YTHDF1, ZFP90, ARAP2, SGSM3, SMAD1, FXYD3, P4HA2, MAN2A2, CLDN7, RAB4B, TUBB

Column: pcbi.1010761.s009.xlsx-Fib_GEMs-V4411
Genes (18): IL32, PUS10, NR2F1, LIMD1, CUL9, BBS2, ZNF891, MATN2, TTC31, ZSWIM6, HIPK2, MMRN2, ASTE1, TMED5, RB1, LDLR, DAPP1, CYP2R1

Column: pcbi.1010761.s009.xlsx-Fib_GEMs-V4412
Genes (17): GKAP1, HELQ, TUBA1A, PI3, ITGB6, ADPRH, N4BP2, ABCD1, TUBGCP2, RBSN, ZNF551, ZSWIM9, TMEM127, MCM3AP, SULT1B1, MARK2, HDAC9

Column: pcbi.1010761.s009.xlsx-Fib_GEMs-V4413
Genes (18): ZNF302, RASSF7, ATOSB, NUDT17, LYRM9, ABTB3, DIP2A, ENDOV, BANP, CTSV, THADA, TYMS, MED29, NAP1L5, MDFIC, SLC7A7, NFAT5, MT2A

Column: pcbi.1010761.s009.xlsx-Fib_GEMs-V4414
Genes (15): RIC1, ASNSD1, TMEM131L, FEM1B, ZNF773, NDOR1, APOD, RAMP2, DGKQ, RAB4B, C2CD4B, ADGRL2, TBX1, STX16, TBCCD1

Column: pcbi.1010761.s009.xlsx-Fib_GEMs-V4415
Genes (14): ZNF347, RHOJ, ZNHIT6, GPRC5A, MANBA, LPCAT4, SERTAD3, RBM22, HAS2, WDFY1, MPPE1, ACAA2, CEP250, TRIM52

Column: pcbi.1010761.s009.xlsx-Fib_GEMs-V4416
Genes (18): CXCL12, ARRDC3, TAMALIN, PHKB, HEMK1, RGS3, CACNA2D3, HIP1R, PABIR3, FMOD, DDX19A, STARD3, MIGA2, AGGF1, OAS1, GALNT11, LMNB1, MAN2B2

Column: pcbi.1010761.s009.xlsx-Fib_GEMs-V4417
Genes (17): ZNF529, BNIP3L, TREM1, MINDY1, PPP1R3D, PHF6, STRN, DENND3, CCNB1, DTX3L, IQCB1, ICA1, MX2, ABHD18, XPO6, MAP3K1, LYPLAL1

Column: pcbi.1010761.s009.xlsx-Fib_GEMs-V4418
Genes (17): USP32, ATMIN, TRIM13, MATN2, KBTBD11, TRMT13, GBP1, JUNB, LIMA1, LAMB3, C6orf47, IL10RA, MEF2C, RALGPS2, HECA, CCDC32, MMP2

Column: pcbi.1010761.s009.xlsx-Fib_GEMs-V4419
Genes (16): ZNF707, PHLPP2, DHX57, ABHD17A, TRMT13, ZNF227, SLC25A30, ACOX1, C6orf136, TNFAIP3, KIZ, APOL1, RUNX3, CLCN6, NVL, ADGRE2

Column: pcbi.1010761.s009.xlsx-Fib_GEMs-V4420
Genes (18): ZBTB34, TNFSF4, FSD1, LRRK2, EBF1, ABRAXAS1, CEPT1, IFIT1, NCBP3, LSM14B, SGK1, D2HGDH, TNFSF15, NECTIN4, GEM, MAN2A1, HDIP1, TCEANC

Column: pcbi.1010761.s009.xlsx-Fib_GEMs-V4421
Genes (17): COQ7, ARSG, SLC35E1, COL5A2, KDM4B, STX16, TET2, ETV1, CD55, ARHGEF11, G2E3, LRRC14, SOX4, POLG2, ZNF785, KRT5, ATF7IP2

Column: pcbi.1010761.s009.xlsx-Fib_GEMs-V4422
Genes (17): ING1, NEDD9, ZBED5, COL5A1, ZKSCAN3, RAB3GAP2, TCIM, MACIR, FBXO28, ZNF595, CXXC1, ARHGAP24, CCND1, DES, PHLDB3, R3HDM1, SUMO4

Column: pcbi.1010761.s009.xlsx-Fib_GEMs-V4423
Genes (15): SMURF2, PLOD2, CCR2, HELB, GZF1, FAM217B, ORC2, NOMO3, SELE, PTCD3, GPNMB, COL6A3, DCLRE1C, DGLUCY, RP9

Column: pcbi.1010761.s009.xlsx-Fib_GEMs-V4424
Genes (16): GZMB, SENP5, RNGTT, ZNF76, CHRNB1, C3AR1, ZNF518B, LEMD3, MPHOSPH9, SLC9A6, MRPL53, PDK4, GOLGB1, CHML, SMNDC1, CRTC2

Column: pcbi.1010761.s009.xlsx-Fib_GEMs-V4425
Genes (17): SLC1A7, PLVAP, ZNF383, PIAS3, CD200, FICD, SUPT20H, C18orf32, IRF4, IER2, FAXDC2, RIT1, TIGD1, DCP1B, PILRB, ACP6, VPS37B

Column: pcbi.1010761.s009.xlsx-Fib_GEMs-V4426
Genes (19): GALNT11, PUS7L, MGRN1, SPHK1, UPF3B, HIP1, ZNF43, HIPK3, ZMYM3, NUAK2, COG8, KCTD20, POLG2, PIF1, MT1M, EXTL3, PRKAA1, PCID2, TSPYL4

Column: pcbi.1010761.s009.xlsx-Fib_GEMs-V4427
Genes (18): CENATAC, RNASE1, SERPINF1, FAM117A, LYSMD3, MR1, FAABTP, ING3, H2BC5, IGSF22, LILRB3, TAGLN, ATG7, ANKH, PAGE2, ZNF891, RAB11FIP4, BLTP1

Column: pcbi.1010761.s009.xlsx-Fib_GEMs-V4428
Genes (18): COL10A1, SLC25A38, TENT4A, DTX3L, HINFP, GMFB, ADCY7, MCM7, NCAM1, KAT7, ZNF865, HELLS, ABCA5, PMAIP1, AGL, XIAP, TENT5C, LIMA1

Column: pcbi.1010761.s009.xlsx-Fib_GEMs-V4429
Genes (15): RASA2, LRRC69, SMOX, SGPP1, TNFRSF12A, POLG2, CDKAL1, TENT5C, PGAP6, ANPEP, MYCL, CRTC1, MIA3, ZBTB25, NUDT19

Column: pcbi.1010761.s009.xlsx-Fib_GEMs-V4430
Genes (16): COL1A1, SLC2A6, UCN, NID1, NCOA4, C1QB, MANBA, SLITRK4, SWSAP1, GABARAP, PLEKHA1, BCL2, PLPP3, GABBR1, PERP, ATP11B

Column: pcbi.1010761.s009.xlsx-Fib_GEMs-V4431
Genes (15): GABARAPL1, SMPD1, CNOT11, ZNF33A, CBX7, PDIK1L, ITGA10, CD79A, PEX6, TCEANC2, PLCL1, ZNF836, BEND7, MAP3K14, FKBP11

Column: pcbi.1010761.s009.xlsx-Fib_GEMs-V4432
Genes (17): SPG11, ZNF611, RNF111, FOXO4, HSPA1A, UNC119, PTAFR, HSPB8, LUM, RUNX1T1, FURIN, ZNF212, SNRNP48, GPR132, SGSM3, FBXO11, RNFT1

Column: pcbi.1010761.s009.xlsx-Fib_GEMs-V4433
Genes (17): GPD1L, PLPPR2, ZNF506, NCAM1, PIBF1, SOX4, SEC24D, CADM1, ZYG11B, SLC16A4, IL2RB, PPP1R21, WWP2, ADAMTS6, PRKACB, ITGA6, NUP214

Column: pcbi.1010761.s009.xlsx-Fib_GEMs-V4434
Genes (15): GRAMD1B, ST8SIA4, RGS1, PRPF39, TASOR2, QRICH1, LRRC2, NOD2, TTLL4, OSBPL7, KLHL9, ADPRM, COL1A2, RABGEF1, ZXDC

Column: pcbi.1010761.s009.xlsx-Fib_GEMs-V4435
Genes (15): KIFC2, LETM2, RND3, ARSA, SCN9A, ADAM15, MIEF1, KDM6B, TCF20, RETREG3, ZNF266, SLFN11, SHISA2, RGS13, ZNF689

Column: pcbi.1010761.s009.xlsx-Fib_GEMs-V4436
Genes (16): SLC25A35, COL1A1, SMAD5, ZNF654, PIP, CCDC152, NCK2, ZNF276, TC2N, NFKBIB, CPNE2, UNK, GPHRB, LRRC58, CLOCK, SLC60A2

Column: pcbi.1010761.s009.xlsx-Fib_GEMs-V4437
Genes (19): CTSZ, RNF214, TBKBP1, LIPT1, ECM1, CLSTN3, DOP1A, MMD, DRC8, ZNF141, ATE1, LRIG2, ZNF275, SMC1A, PITPNM1, C2CD3, SFMBT2, TCAP, MORN3

Column: pcbi.1010761.s009.xlsx-Fib_GEMs-V4438
Genes (16): AGAP6, LYRM1, KDM5C, CACUL1, KLRK1, PPP3CB, GCLC, AOPEP, ZBTB24, ZHX3, CIDEB, S1PR1, SLC38A9, PRRX1, MARCO, MIA3

Column: pcbi.1010761.s009.xlsx-Fib_GEMs-V4439
Genes (17): BBIP1, CNTRL, ADAM12, YJU2B, KLF8, NECTIN2, SZT2, CTSZ, ACKR4, MRE11, ZNF548, RAMP2, SIRT1, AJM1, JDP2, MRGPRF, LAMA4

Column: pcbi.1010761.s009.xlsx-Fib_GEMs-V4440
Genes (17): KIAA0513, H2AC6, GDF15, S100PBP, MVB12B, PIBF1, PHACTR1, THBS4, SERTAD3, OGG1, C2orf68, DUS2, TRIB2, IL13RA1, NHLRC4, CXCL10, SS18L1

Column: pcbi.1010761.s009.xlsx-Fib_GEMs-V4441
Genes (17): ZNF44, TMTC2, ZNF362, LIPE, HNRNPUL2, IL9R, RRAD, NAA16, DCN, CYP2R1, ZNF844, LRRC8D, GLUL, TMEM63A, VPS26B, INO80D, ACTG2

Column: pcbi.1010761.s009.xlsx-Fib_GEMs-V4442
Genes (11): PDP1, TBXAS1, TRAPPC2, ARHGEF11, RARRES1, TP53INP1, TEP1, RAPGEF2, JMY, KAT7, PMEPA1

Column: pcbi.1010761.s009.xlsx-Fib_GEMs-V4443
Genes (18): BCL2L11, IFIT5, NIPBL, DAAM1, SLC8A1, GPS2, HMGB2, TBCD, MLLT6, ZFP30, FABP3, SRGAP2, SOBP, IQCB1, DAPL1, HSF4, GAN, S1PR2

Column: pcbi.1010761.s009.xlsx-Fib_GEMs-V4444
Genes (16): C6orf136, MARK2, BMF, USF3, RAMP3, PDGFD, CEP135, PDZD8, HSF4, ZNF414, DCAKD, SCIMP, TRABD2A, DENND1B, NEU1, ETFBKMT

Column: pcbi.1010761.s009.xlsx-Fib_GEMs-V4445
Genes (19): AARSD1, PIK3AP1, CHRNB1, ABI3, ZNF589, DENND4C, CPNE5, LRRC17, TRAPPC10, PHLPP2, ETV7, VWA1, GALNT2, BMPR2, ETFBKMT, ELMO2, STK32C, POFUT2, UBR2

Column: pcbi.1010761.s009.xlsx-Fib_GEMs-V4446
Genes (17): ST3GAL2, OLFM2, THRA, HHAT, EIF5A2, ZNF180, GDPGP1, SLC25A20, TM7SF2, SLC35E3, GZMK, CST3, OBI1, PRKRIP1, BACE2, SLC20A1, MFSD11

Column: pcbi.1010761.s009.xlsx-Fib_GEMs-V4447
Genes (17): TNIP3, NBPF12, CSRP2, JADE1, GARIN2, USP18, MNT, CXCL10, TPP2, MEMO1, SOCS1, ZNF586, ACSS2, FGF7, ADNP2, BCL2L11, MRPL53

Column: pcbi.1010761.s009.xlsx-Fib_GEMs-V4448
Genes (16): WFDC2, P4HA1, KIAA0513, NKAPD1, NINL, CENATAC, TOM1, LYSMD3, EGFL6, BLTP1, KCNE1, MAPKAPK2, CHM, HEATR5B, MBD2, CES1

Column: pcbi.1010761.s009.xlsx-Fib_GEMs-V4449
Genes (14): KCTD7, SRGAP2C, CDK19, NAA40, BBS9, MAU2, RCAN2, SLFN11, RTP4, PLXNB2, RUFY1, DUSP5, HSPH1, SLC18A2

Column: pcbi.1010761.s009.xlsx-Fib_GEMs-V4450
Genes (17): DGKE, ACP6, COG3, DUSP18, CCDC186, CEP192, ADCK1, CD83, TMEM176B, SOS2, RETREG3, SETDB2, SCT, PDGFB, SLC16A7, STK38L, XPNPEP3

Column: pcbi.1010761.s009.xlsx-Fib_GEMs-V4451
Genes (17): SPOPL, TBC1D14, CEP120, TRIM21, RYBP, DENND1A, LMNA, FEM1B, PROSER1, NAP1L5, GCNT1, IER3, ABCC1, ZNF570, SAMD9, HAUS3, LIPE

Column: pcbi.1010761.s009.xlsx-Fib_GEMs-V4452
Genes (15): ARHGAP1, MYLK, ZNF397, ZNF217, ZCCHC18, C12orf75, PLXND1, SENP1, ZNF761, DOCK10, CCDC91, SLC25A26, CLSTN1, APOM, PRDX1

Column: pcbi.1010761.s009.xlsx-Fib_GEMs-V4453
Genes (15): CCL2, TIAM1, FRY, CC2D1A, LAMB1, TMEM140, ZNF628, ZC3H18, CDH5, ZFP30, PNPLA2, HAUS3, TMEM65, IPCEF1, MMP1

Column: pcbi.1010761.s009.xlsx-Fib_GEMs-V4454
Genes (16): SMG5, TMEM158, FMOD, BCL3, MX1, ZNF266, ZNF562, FBXW8, ZCCHC8, SLC39A8, SLC35E1, SESN1, SPP1, DNAJB4, RNF216, YTHDF3

Column: pcbi.1010761.s009.xlsx-Fib_GEMs-V4455
Genes (18): CAPN3, SCN1B, TRIM14, TMEM63A, TMEM71, ZNF350, LGALS3BP, ZNF200, PANK2, RAB24, GLUL, ZFP91, DHFR2, CDAN1, CCL13, TOR1AIP1, KCTD13, SAMTOR

Column: pcbi.1010761.s009.xlsx-Fib_GEMs-V4456
Genes (16): ARRDC3, CYTH3, METRNL, COP1, LYN, CD69, PHF7, SGK3, SUSD6, HDDC3, MTSS1, RAB11FIP1, GTF2H2, PRKACA, EFHC1, FUT4

Column: pcbi.1010761.s009.xlsx-Fib_GEMs-V4457
Genes (15): PITPNM1, WDR82, WDFY1, STRADB, PIDD1, ZFYVE27, CCDC3, SMPDL3A, MUCL1, WDR27, CLSTN1, RCAN1, RBM45, ZBTB34, MAGEH1

Column: pcbi.1010761.s009.xlsx-Fib_GEMs-V4458
Genes (16): GPM6B, DDX51, USP53, TMOD2, KIF3A, MMP13, PLAG1, APOL1, ACSL4, EVI5L, CYTH3, MFHAS1, ZNF784, AKNA, STX1A, BLTP3B

Column: pcbi.1010761.s009.xlsx-Fib_GEMs-V4459
Genes (17): TET3, SLC9B1, ARMC8, SNX18, CYRIA, EEF1G, RASSF2, MAP3K14, ZBTB4, SIGLEC1, YJEFN3, KDM3B, MIA3, PHF8, CTSL, CXCL13, S1PR2

Column: pcbi.1010761.s009.xlsx-Fib_GEMs-V4460
Genes (17): EML3, EXOC1, TACC3, PABIR3, SLC23A2, CEP126, TEPSIN, R3HCC1L, STAT5B, BICRAL, GPX1, DIP2B, ZNF264, B3GALT4, PPP3R1, GSPT2, MGRN1

Column: pcbi.1010761.s009.xlsx-Fib_GEMs-V4461
Genes (17): PBX4, FHIP1B, GRAP, GNG8, CUTC, CNTNAP3B, APOL1, C5orf22, CARS2, QTMAN, SLC11A1, COL12A1, POLI, INPPL1, RNF14, PROSER3, METTL18

Column: pcbi.1010761.s009.xlsx-Fib_GEMs-V4462
Genes (15): MOSPD2, NPIPB5, ZNF764, ZNF37A, RFWD3, RNF19B, CCP110, CD7, PRPF18, CDH13, WNT2, NFKBIA, MDK, CCDC146, PRXL2A

Column: pcbi.1010761.s009.xlsx-Fib_GEMs-V4463
Genes (16): MACC1, ZNF778, SNAP47, USF1, XPNPEP3, MTFP1, SS18L1, FSAF1, PRKCE, ENDOV, KSR1, CA13, SLC23A2, IFIT2, ZNF92, RIPOR2

Column: pcbi.1010761.s009.xlsx-Fib_GEMs-V4464
Genes (17): HVCN1, ZMYND11, PRKAR2B, CTTN, NEIL2, CAMK1D, AGAP4, OLFML3, MEFV, RASA4, FAR1, TRAPPC14, SDC4, NCOA7, SELP, SZT2, GGA3

Column: pcbi.1010761.s009.xlsx-Fib_GEMs-V4465
Genes (12): FBXO28, SPTY2D1, ADRB2, EED, AKR1B10, GNA13, MAN2B2, SPEN, ETFDH, MMP17, TSC22D2, ANKS3

Column: pcbi.1010761.s009.xlsx-Fib_GEMs-V4466
Genes (15): SLC38A12, FKBP11, ASXL2, PDK4, CAPG, PRDM15, ABHD14A, DDX39B, MAN1C1, CCNYL1, MAP7D3, CLASP2, NAAA, TGM2, CDK11A

Column: pcbi.1010761.s009.xlsx-Fib_GEMs-V4467
Genes (14): PTGS1, TNFSF12, ABCC1, SRGAP3, CHMP6, HELZ2, ATAD2B, TMEM143, CCDC28A, SIRPA, IL23A, RASA1, FGFBP1, SLC30A7

Column: pcbi.1010761.s009.xlsx-Fib_GEMs-V4468
Genes (17): MXRA8, OSBPL5, SNIP1, EXD3, TUBB2A, ALG11, LATS1, RHPN1, KCTD2, TRAF5, RBM12, SP140, SPI1, TYROBP, SYNGR1, TNFAIP6, ZNF707

Column: pcbi.1010761.s009.xlsx-Fib_GEMs-V4469
Genes (17): TSPAN7, PTPN12, F5, ARK2C, EGR3, KDM1B, RBP5, CCND2, NEIL2, DES, DLG1, SPTBN1, HIP1, ZNF776, SLFN13, LRRC58, ZNF75A

Column: pcbi.1010761.s009.xlsx-Fib_GEMs-V4470
Genes (17): ZMYM3, TMEM140, PARP15, TOGARAM1, CASP10, ZNF677, COL15A1, CALHM2, COL3A1, CMTR2, RDH11, ZFP62, KMT2B, TYW1B, GDPD1, ZNF136, HENMT1

Column: pcbi.1010761.s009.xlsx-Fib_GEMs-V4471
Genes (18): USP19, PDGFD, TMX3, PGGHG, EFHC1, DAGLB, WDR37, NECAP1, BMP2K, BASP1, STK38, MICAL3, PPOX, CLU, PTGR3, CUL3, DISC1, AMPD2

Column: pcbi.1010761.s009.xlsx-Fib_GEMs-V4472
Genes (14): SLC35A3, FAM110D, CNOT10, PRR4, PLCL2, ENPP2, FOSB, MEOX1, POLG2, NCDN, GNG11, SCLT1, LYPD3, SMAD9

Column: pcbi.1010761.s009.xlsx-Fib_GEMs-V4473
Genes (16): RANBP9, TAF1, FSAF1, TNFRSF21, ACCS, STARD9, PIK3C3, IFI44, PGPEP1, ATP7A, RARA, PXYLP1, UBXN11, BTBD9, CKAP4, MMAA

Column: pcbi.1010761.s009.xlsx-Fib_GEMs-V4474
Genes (18): MACC1, ZNF586, SIRAL2, CACNA1A, PRR5L, SLC25A30, NOL10, PRR4, MTMR11, SPARCL1, ATG2B, UQCC5, INPP5K, SPHK2, VWA5A, EAF1, NOL12, WDR26

Column: pcbi.1010761.s009.xlsx-Fib_GEMs-V4475
Genes (19): PROB1, CYP27A1, MINDY2, NKD2, SAMD4A, MROH1, NLK, PRMT2IP, NFKBID, ENG, GRAP, TBP, GPR162, MAU2, OPN3, APBB1, TP53INP1, SLC24A1, VPS54

Column: pcbi.1010761.s009.xlsx-Fib_GEMs-V4476
Genes (15): LEF1, NSG1, DAAM1, LAMB3, ZBTB34, PROSER1, PHF21A, EEIG2, MACIR, STARD4, EGR1, ZMYND8, MSI2, ZBTB2, ZNF880

Column: pcbi.1010761.s009.xlsx-Fib_GEMs-V4477
Genes (15): ERCC6L2, SGMS1, TRPV2, ABHD14A, SDCBP2, IFT38, RP9, NKRF, PATZ1, TNFRSF9, RAB27B, CEBPB, ELMOD3, ZNF362, FCMR

Column: pcbi.1010761.s009.xlsx-Fib_GEMs-V4478
Genes (18): RCBTB1, JARID2, SNRK, RPS6KA4, APOBEC3C, CDK10, RBM15, ETV6, DLL4, ARAP1, KLF12, BEX2, ZNF398, RCOR1, RGS3, ACOT7, ZNF507, PAK1

Column: pcbi.1010761.s009.xlsx-Fib_GEMs-V4479
Genes (18): FXYD3, FEM1A, IDNK, HLX, MAOB, FRMD3, HSPBAP1, ZFP62, VPS45, KIAA0930, ARSD, SERPINB9, NUAK1, GMCL1, NGDN, IQSEC1, F13A1, RHBDD1

Column: pcbi.1010761.s009.xlsx-Fib_GEMs-V4480
Genes (17): ZDHHC20, C2orf69, ZNHIT6, CAAP1, MAU2, ETV6, SOS2, MPHOSPH9, SMPDL3A, TPP2, RAB2B, ERMAP, CHRNA1, BCKDHA, TMEM182, ARMC2, GCLM

Column: pcbi.1010761.s009.xlsx-Fib_GEMs-V4481
Genes (19): PSEN1, KCNJ2, TET2, INAFM2, CYP3A5, RBL1, FAM76A, PPM1M, CREBBP, ASAH1, FAM174B, MYCT1, PTTG1, SGK3, NR4A3, XAB2, MEGF9, PRSS23, TWIST2

Column: pcbi.1010761.s009.xlsx-Fib_GEMs-V4482
Genes (16): MAP2K7, URGCP, SETDB2, GMEB1, XRCC4, RPS6KA5, DCAF8, ZDHHC6, JAK3, RBM12, PNPT1, ATG2A, GRIPAP1, ZNF808, STIM2, APOE
